Paper: PMC8505971
Gene lists read by software from the paper's tables and supplementary files (Rummagene). Names were converted to human gene symbols, whatever the organism studied; row order is not kept.

Column: Table_3.XLSX-S2-Table-S3_438_overlap_differential_genes
Caption: C was performed, and 438 overlapping differential genes were obtained (see Figure 4A and **Supplementary Table 3**)  Click here for additional data file
Genes (401): ABHD2 ACSL4 ACSL5 ACTL6A ADCYAP1R1 AK7 AKIRIN1 ALKAL2 AMOT ANO1 APCDD1 APLP1 APOBEC4 APOL4 AR ARFGAP3 ARFGEF3 ARHGAP18 ARHGAP32 ARL6IP5 ARL6IP6 ARMC1 ARRDC4 ARSJ ASPM ATOSA AURKA BBOF1 BCAS2 BMPR1B BRIP1 BRMS1L BTF3L4 BZW1 C1orf87 C3 C5orf22 C6 C6orf118 C7orf57 CA8 CABCOCO1 CACYBP CADPS2 CBX1 CC2D2A CCDC112 CCDC125 CCDC160 CCNE1 CCNE2 CCNYL1 CCSAP CD1A CD1C CD7 CDK20 CDV3 CDYL CEBPZ CENPF CERKL CFAP221 CFAP263 CFAP300 CFAP96 CFH CKAP2 CLIC4 CLXN COL23A1 COL4A5 CREB3L4 CSPG5 CTSO CWF19L2 CYP39A1 DARS2 DCDC2B DCK DCUN1D1 DDX18 DEK DKK4 DLX6 DNA2 DNAAF11 DNAH12 DNAH5 DNAH6 DNAI3 DNAI4 DNAI7 DNAJB4 DNAJC10 DOCK1 DRC2 DTHD1 DTL E2F1 ECM1 ECT2 EGFR EGLN3 EHF EIF4EBP1 ELP3 ENTPD3 ENTREP1 EPS8 ERAP1 ERMN ESF1 ESR1 EXO1 FADS1 FAM110C FAM91A1 FAT1 FBP1 FBXO5 FCGBP FHAD1 FIGNL1 FNDC3A FOLH1 FREM2 FZD1 GAS7 GASK1B GCNT1 GLRB GMPS GNB5 GOLM1 GREB1 GRPEL2 GUCY1A1 GZMM HAT1 HAUS6 HHAT HLA-DRA HLTF HMCN1 HMGB1 HMGCS1 HNF4G HOMER1 HOMER2 HS3ST3B1 HSP90AA1 HSPA13 HSPH1 ID2 IDI1 IGF1R IL1R1 IL33 IL5RA IQGAP2 IQUB ITGA2 ITGA6 JAG1 JHY KCNK1 KCNK6 KCNRG KHDRBS3 KIF13B KIF14 KIF20B KIF26B KIF2C KIFC1 KLHL15 KNL1 L3MBTL4 LIN9 LIPA LMNB1 LNX1 LPAR1 LPCAT2 LRATD2 LZIC MACIR MAGI1 MAML3 MAN1A1 MANSC1 MAP2K6 MAP3K19 MARK1 MBIP MBOAT1 MCC MDH1B MEGF9 MFAP3L MIS18BP1 MOCOS MPZL2 MR1 MROH6 MSH2 MT1G MT1H MT1M MTARC2 MTMR8 MYBL2 MYCN MYO5C MZT1 NAA50 NADK2 NALF1 NBPF15 NDC1 NDP NEK2 NEK5 NMU NOL11 NPAS3 NR5A2 NRAS NRP1 NUCKS1 NUP153 NUP155 NUP62CL NWD1 ODAD2 OPA1 OSGIN2 OSMR OTUB2 OTUD6B PAIP1 PAM PAPSS1 PARPBP PBLD PCNP PDCD10 PDGFD PDK1 PDZRN3 PELI2 PEX11G PFKFB3 PGR PHTF2 PHYHIPL PIK3CA PIK3R1 PIP4K2A PIP5K1B PLCB1 PLCH1 PLEKHH1 PLK4 PM20D2 PODXL PPAT PPIG PPIL6 PPM1H PPP1R14A PPP2R3A PRAME PRELID3A PREX2 PRIM2 PRKDC PROM1 PSIP1 PTCH1 PTPN3 PZP RAD21 RALGAPA2 RASSF6 RB1CC1 RDH10 RFC3 RGL1 RGS7BP RNASEL RNF180 ROBO2 RPAP3 RRM1 RSPH4A RTKN2 SACK1E SALL1 SASS6 SAXO2 SC5D SDHD SEL1L3 SEMA3E SERINC5 SERPINA1 SERPINA4 SH3YL1 SHANK2 SIKE1 SINHCAF SIPA1L2 SKIL SKP2 SLC11A2 SLC12A2 SLC15A2 SLC18B1 SLC25A35 SLC26A2 SLC27A2 SLC35F5 SLC39A4 SLC40A1 SLC44A3 SLC4A4 SLFN5 SMAD9 SMC4 SNCG SNRNP27 SNTN SORBS2 SPA17 SPATA18 SQLE SRD5A2 STAT3 STK26 STMND1 STX18 SUV39H2 TAF13 TAF4B TBL1XR1 TCEA1 TEK TERF1 TFRC TGS1 TMEM231 TMEM65 TMPO TMPRSS2 TMX4 TNFRSF19 TNFRSF4 TNS3 TOP2A TOPBP1 TOX3 TPBG TPD52 TRIM31 TRMT9B TROAP TTC29 TUBB4A U2SURP UBA2 UBE2C UBXN10 UBXN2B USP1 USP43 UTP23 VBP1 VKORC1L1 VPS13C VWA8 WDHD1 WDR31 WDR43 WDR49 XPO1 XPOT YWHAZ ZBBX ZBTB10 ZBTB18 ZDHHC2 ZG16B ZMPSTE24 ZNF146 ZNF367 ZNF385B ZNF516 ZNF888 ZNF92

Column: Table_1.XLSX-S1-Table-S1_Ferroptosis_Gene_consensus_clustering_and_prognostic_analysis_results
Caption: From an additional reference (Liang et al., 2020), 60 ferroptosis genes were obtained (see **Supplementary Table 1**)  Click here for additional data file
Genes (60): ABCC1 ACACA ACO1 ACSF2 ACSL3 ACSL4 AIFM2 AKR1C1 AKR1C2 AKR1C3 ALOX12 ALOX15 ALOX5 ATP5MC3 CARS1 CBS CD44 CHAC1 CISD1 CRYAB CS DPP4 EMC2 FADS2 FANCD2 FDFT1 FTH1 G6PD GCLC GCLM GLS2 GOT1 GPX4 GSS HMGCR HMOX1 HSBP1 HSPB1 IREB2 KEAP1 LPCAT3 MT1G NCOA4 NFE2L2 NFS1 NOX1 NQO1 PEBP1 PGD PHKG2 PTGS2 RPL8 SAT1 SLC1A5 SLC7A11 SQLE STEAP3 TFRC TP53 ZEB1
